Paper: PMC2908307
Gene lists read by software from the paper's tables and supplementary files (Rummagene). Names were converted to human gene symbols, whatever the organism studied; row order is not kept.

Column: v1.xml-Table_1-Gene
Genes (5): FBXO16, MBP, MLLT3, PPP1R26, TBC1D8
